Gene lists read by software from the paper's tables and supplementary files (Rummagene). Names were converted to human gene symbols, whatever the organism studied; row order is not kept.

Genes (5): KLRB1 KLRC3 KLRG1 S1PR1 S1PR5
Column: jciinsight-10-176596-s244.pdf-55-CX3CR1

Genes (42): A2M ANXA1 BATF CD226 CD44 CD69 CRTAM CTLA4 CXCL13 CXCR6 DUSP4 ENTPD1 EZR FABP5 GNLY GZMB GZMH HAVCR2 IL7R ITGA1 ITGAE KLRF1 LAG3 LGALS1 LGALS3 MCTP2 PDCD1 PELI1 PLCB1 PPARG PRDM1 PTPN22 RAP1GAP2 RGS1 SNX9 TIGIT TNFRSF9 TOX TXK VIM ZBTB16 ZNF683
Column: jciinsight-10-176596-s245.xlsx-Supplemental_Table_2-geneID

Genes (25): A2M BATF CD226 CTLA4 DUSP4 ENTPD1 GNLY GZMB GZMH HAVCR2 IFNG KLRF1 LAG3 LGALS1 LGALS3 MCTP2 PDCD1 PLCB1 PTPN22 SNX9 TIGIT TNFRSF9 TOX TXK ZBTB16
Column: jciinsight-10-176596-s245.xlsx-Supplemental_Table_3-geneID

Genes (18): ADGRE5 AKR1C2 CCL3 CCL4 CD163 CD44 CD9 CSF1 CXCL2 CXCL3 CXCL5 CXCL8 CXCR4 DEFB1 PLIN2 S100A9 THBS1 TXNIP
Column: jciinsight-10-176596-s245.xlsx-Supplemental_Table_5-geneID

Genes (10): ADGRE2 ADGRE5 ALOX5AP AREG CCL18 CCL8 CD163 CXCL5 CXCR4 THBS1
Column: jciinsight-10-176596-s245.xlsx-Supplemental_Table_6-geneID

Genes (13): ADGRE5 CCL3 CCL4 CD163 CTSB CXCL5 GCHFR IFI6 NKG7 RNASE1 RPS29 S100A9 THBS1
Column: jciinsight-10-176596-s245.xlsx-Supplemental_Table_7-geneID

Genes (31): ADRA1A CACNA2D3 CCL2 CCN5 CDH13 CLU COL14A1 COL1A1 CYP4B1 EGR1 FAP GALNT17 HAS2 HIF3A IGFBP7 ITGA2 LUM MMP19 NEGR1 NKD1 PDE4D POSTN PTGS2 SAA1 SERPINA3 SERPINE1 SPARC SYN3 TIMP1 TNC VCAN
Column: jciinsight-10-176596-s245.xlsx-Supplemental_Table_8-geneID

Genes (24): ADAMTS1 ADAMTS4 ADAMTS9 COL18A1 COL1A1 COL1A2 COL3A1 COL4A1 COL4A2 COL6A3 EGR1 ELN HIF3A IGFBP4 IGFBP7 NR4A1 RGS5 SORT1 TGFBR3 THY1 TIMP1 TNC XYLT1 ZBTB16
Column: jciinsight-10-176596-s245.xlsx-Supplemental_Table_9-geneID

Genes (30): ANXA1 BATF CCND3 CD226 CD44 CRTAM CXCR6 DUSP4 ENTPD1 FABP5 GZMB GZMH IFNG ITGA1 ITGAE KLF2 LAG3 LGALS1 LGALS3 PLCB1 PTPN22 RAP1GAP2 RGS1 RPS4Y1 TNFRSF9 TOX TXNIP VIM ZBTB16 ZNF683
Column: jciinsight-10-176596-s245.xlsx-Supplemental_Table_10-geneID

Genes (204): ABTB2 ADAM12 ADAM19 ADAMTS17 ADCY3 ADRB1 AHR AKAP5 ANKRD28 ARHGAP18 ARHGEF12 ARHGEF40 ARHGEF7 ATP10D ATP1B1 ATP8B4 BLK BMF BUB1 BUB1B C17orf107 CA10 CALY CAPG CASS4 CCDC141 CCDC89 CCR1 CCR6 CD101 CENPF CEP170B CH25H CHN1 CLIC5 CLNK COL5A1 COLGALT2 CPNE7 CRACR2B CRTAM CRYBG2 CSF1 CSF2 CTLA4 CTTNBP2 CXCL13 CXCR3 CXCR6 DAB2IP DAPK2 DBH DDIT4L DOCK5 DPF3 DSE DUSP10 DUSP4 EGR2 EPAS1 EPHA1 ETV1 FAM167A FBXO10 FRMD4B FSD1 GALNT6 GCNT1 GLI1 GOLIM4 GPR25 GPR82 GPSM1 GRAMD1B HASPIN HIP1 HLF HTRA1 ICOS IL10 IL17A IL17RE IL2 IL21 IL23R IL2RA IL4I1 ILDR2 IRF4 ITGA1 ITGAE ITM2C JAG2 JAML KCNK5 KCNQ3 KIAA0513 KIF5C KIR2DL4 KLHL6 KLRC1 KLRC2 KLRC3 KRT81 KRT85 KRT86 L1CAM LAYN LDLRAD4 LGALS3 LRFN4 LZTS1 MAMLD1 MAP1A MCAM MEGF6 MEX3B MMD MREG MYO1E MYO7A MZB1 NCF4 NCS1 NDFIP2 NETO2 NR5A2 NTRK2 NUDT14 OTOF PAGE5 PARD6G PBX4 PDCD1 PDE4A PELO PHLDA1 PHTF1 PIK3R6 PLEKHG1 PLXDC1 PMEPA1 POLR1E PPP1R2C PPP1R3B PTPN13 RAPGEF5 RBPJ RCAN3 RETREG1 RGCC RGMA RGS1 RGS18 RIMS3 RUNX2 SAMSN1 SARDH SCUBE1 SDK2 SERPINE2 SETD7 SKI SLC1A5 SLC27A2 SLC35A2 SLC7A5 SLCO4A1 SMIM3 SNAP91 SNX9 SOAT2 SPATA32 SPINK2 SPRY1 SPRY2 SRGAP3 STYK1 SYNGR3 TDRD9 TMEM14C TMEM200A TMIGD2 TNFRSF18 TNFRSF9 TOX2 TP53INP1 TPPP TRIP13 TRPM2 UBASH3B VAV2 VCAM1 VDR VSTM2L WNT10A XCL1 XCL2 ZBED2 ZCCHC24 ZFP28 ZNF683 ZNRF1 ZSCAN18
Column: jciinsight-10-176596-s245.xlsx-Supplemental_Table_11-Gene_ID

Genes (30): ADAMTS4 ADAMTS9 ADRA1A CACNA2D3 CCL2 CCN5 CDH13 CLU COL18A1 COL6A3 CYP4B1 EGR1 FAP GALNT17 HAS2 HIF3A IGFBP4 IGFBP7 ITGA2 LUM NEGR1 NKD1 NR4A1 PDE4D PTGS2 SAA1 SERPINA3 SERPINE1 SYN3 VCAN
Column: jciinsight-10-176596-s245.xlsx-Supplemental_Table_12-geneID

Genes (7): BATF CTLA4 DUSP4 GNLY PELI1 SNX9 TIGIT
Column: jciinsight-10-176596-s245.xlsx-Supplemental_Table_13-geneID

Genes (13): CCL18 CCL20 CCL3 CCL4 CXCL5 CXCR4 FN1 IFI27 IRF1 S100A13 S100A8 TGFB1 TNF
Column: jciinsight-10-176596-s245.xlsx-Supplemental_Table_14-geneID

Genes (10): CCL2 COL18A1 COL1A1 COL3A1 COL4A2 COL8A1 HAS2 IGFBP7 POSTN SPARC
Column: jciinsight-10-176596-s245.xlsx-Supplemental_Table_15-geneID

Genes (1403): A2M AAK1 ABCB1 ABHD17A ABHD2 ABL1 ACACA ACAP2 ACSL3 ACSS1 ACTA2 ACTB ACTG1 ACYP2 ADAM10 ADAM19 ADAMTS17 ADARB1 ADCY7 ADCY9 ADD1 ADD3 ADGRE5 ADGRG1 ADGRG5 AEBP2 AGAP1 AGO3 AGO4 AGTPBP1 AHCYL2 AHI1 AHR AHSA1 AIP AKAP13 AKAP9 AKIRIN2 AKNA AKT3 ALKBH5 ALOX5AP ANAPC5 ANK3 ANKH ANKIB1 ANKRD11 ANKRD17 ANKRD27 ANKRD28 ANKRD44 ANKUB1 ANXA1 ANXA5 AOAH AP1G1 AP2A2 AP3B1 APBA2 APC APMAP APOBEC3C APOBEC3G APRT ARAP2 ARB2A AREG ARFGEF1 ARGLU1 ARHGAP10 ARHGAP12 ARHGAP15 ARHGAP25 ARHGAP26 ARHGAP35 ARHGDIB ARHGEF18 ARID1A ARID1B ARID5B ARL17A ARL5B ARL6IP5 ARMH4 ARPC2 ARPC3 ARRDC3 ARSG ASB3 ASCC3 ASH1L ASXL2 ATAD2B ATF3 ATF7IP ATF7IP2 ATG16L1 ATG2B ATM ATP10A ATP1B3 ATP2A2 ATP2A3 ATP2B1 ATP5F1D ATP5MC2 ATP6V0C ATP6V1F ATP6V1H ATP8B1 ATP8B4 ATP9B ATR ATRX ATXN2 ATXN7L1 AUTS2 AVEN AVL9 AXIN1 B2M BACC1 BAG3 BANP BATF BAZ2B BBS9 BBX BCAS3 BCL11B BCL2L11 BCL6 BCR BICDL1 BIN2 BIRC3 BIRC6 BLOC1S1 BLTP1 BMAL1 BNC2 BPGM BRD10 BRD7 BRWD1 BST2 BTD BTF3 BTG1 BTG2 BTG3 BTN3A2 BUB3 C12orf57 C12orf75 C1GALT1 C1orf21 C1orf56 CACYBP CALM1 CALM2 CALR CAMK1D CAMK4 CAMKMT CARD11 CARD16 CASP8 CASS4 CBFA2T2 CBLB CBR4 CCDC141 CCDC146 CCDC6 CCDC69 CCDC7 CCDC88C CCDC91 CCL3 CCL4 CCL4L2 CCL5 CCM2 CCND2 CCND3 CCNH CCNI CCNY CCT4 CD109 CD2 CD226 CD247 CD27 CD300A CD38 CD3D CD3G CD4 CD40LG CD44 CD47 CD5 CD52 CD55 CD58 CD6 CD63 CD69 CD7 CD70 CD74 CD81 CD82 CD8A CD8B CDC42SE1 CDC73 CDK13 CDK19 CDK6 CDKAL1 CDKN1A CDYL CEACAM21 CEBPB CEBPD CELF1 CENPC CEP78 CERK CFAP20 CFL1 CHCHD10 CHCHD2 CHD6 CHD7 CHD9 CHKA CHN1 CHORDC1 CIB1 CITED2 CKS2 CLASP1 CLASP2 CLDND1 CLEC2B CLEC2D CLIC1 CLIC3 CLINT1 CLNK CLSTN1 CMC1 CNOT1 COA1 COMMD10 CORO1A COTL1 COX4I1 COX5A COX8A COXFA4 CPNE7 CPQ CPT1A CRAMP1 CREB1 CREBRF CREM CRIP1 CROCC CRTAM CRYBG1 CSF1 CSGALNACT1 CTBP1 CTBP2 CTDP1 CTDSPL2 CTLA4 CTSD CUX1 CX3CR1 CXCL13 CXCR4 CXCR6 CYBA CYCS CYFIP2 CYP51A1 CYREN CYRIA CYRIB CYTH1 CYTIP DDHD1 DDIT4 DDX17 DEDD2 DENND11 DENND2D DENND4C DENND6A DGKD DGKH DGLUCY DHRS3 DHRSX DIAPH2 DIDO1 DIP2A DIP2B DIPK1A DISC1 DMTF1 DMXL1 DNAJA1 DNAJA4 DNAJB1 DNAJB4 DNAJB6 DNAJC5 DNM2 DOCK11 DOCK2 DOCK9 DOP1A DPP7 DPYD DRAP1 DSTYK DTNBP1 DUSP1 DUSP10 DUSP16 DUSP2 DUSP4 DYM DYNLL1 EEF1A1 EEF1B2 EEF1D EEF1G EEIG2 EFHD2 EFR3A EGR1 EHMT1 EID1 EIF1 EIF2AK3 EIF3F EIF3K EIF4E3 EIF4G3 EIF5 EIF5A ELF1 ELF2 ELL2 ELOVL5 ELP4 EML4 ENTPD1 EP300 EPB41 EPG5 EPS15L1 EPSTI1 ERBIN ERCC5 ERGIC1 ERICH1 ESR2 ETV1 EVA1C EVI2B EVL EXOC4 EXOC6 EXOC6B EXT1 EZR FABP5 FAF1 FAM117A FAM117B FAM120B FAM168A FAM169A FAM177A1 FAM222B FAM3C FAM53B FAR1 FAS FAU FBXL20 FBXO34 FBXO42 FBXW4 FCGR3A FCMR FCRL3 FCRL6 FER FGD3 FGFBP2 FGFR1 FILIP1L FKBP11 FKBP5 FNDC3B FNIP1 FOS FOSB FOSL2 FOXJ3 FOXK1 FOXK2 FOXN2 FOXN3 FOXO1 FOXO3 FRYL FTH1 FUT8 FXYD5 G3BP2 GAB3 GABARAP GABARAPL1 GADD45B GADD45G GAK GALC GALNT10 GALNT11 GALNT3 GAPDH GARRE1 GAS7 GATAD2A GATAD2B GBP1 GBP5 GCHFR GEM GFOD1 GIGYF2 GK5 GLG1 GLUD1 GLUL GNAS GNB1 GNLY GNPTAB GOLGA4 GOLGA8B GOLGB1 GOLIM4 GPATCH8 GPBP1L1 GPR171 GPX4 GRAMD1B GSAP GSE1 GSK3B GSPT1 GSTK1 GSTO1 GZMB GZMH GZMK H1-10 H1-2 H1-3 H1-4 H2AC11 H2AC20 H2AC6 H2AZ1 H2BC5 H3-3B H3C4 H4C3 HAVCR2 HDAC4 HEATR5B HECTD4 HELZ HERC4 HERPUD1 HIBADH HIGD2A HINT1 HIP1 HIPK2 HIVEP2 HIVEP3 HLA-A HLA-B HLA-C HLA-DPA1 HLA-DPB1 HLA-DQA1 HLA-DQA2 HLA-DQB1 HLA-DRB1 HLCS HMBOX1 HMGB2 HMGCS1 HNRNPA1 HNRNPH1 HNRNPLL HOPX HSH2D HSP90AA1 HSP90AB1 HSPA1A HSPA1B HSPA4 HSPA5 HSPA6 HSPA8 HSPB1 HSPD1 HSPE1 HSPH1 HTT ICAM1 ICOS ID2 IDS IER5L IFI6 IFNG IGF1R IGF2R IGFLR1 IKZF1 IKZF2 IL32 IL6ST IL7R IMMP2L INKA2 INPP4A INPP4B INPP5D INSYN2B INVS IPCEF1 IQGAP1 IQSEC1 IREB2 IRF9 ISG20 ITCH ITFG1 ITGA1 ITGAE ITGAL ITGAM ITGB1 ITK ITM2A ITPKB ITPR2 ITPRIP ITSN2 JAK1 JAKMIP2 JAML JAZF1 JMY JUN JUNB JUND KANSL1 KANSL1L KCNQ5 KDM2B KDM4B KDM4C KDM6A KDM7A KIAA1328 KIDINS220 KIF13B KIF2A KLF12 KLF13 KLF2 KLF3 KLF6 KLHDC4 KLHL24 KLHL28 KLRB1 KLRC1 KLRC3 KLRF1 KLRG1 KMT2C KPNA1 KPNA2 KPNA3 KRT86 KSR1 KTN1 L3MBTL4 LAG3 LAIR2 LAPTM5 LARP4B LAYN LCOR LDHA LDHB LDLR LDLRAD4 LENG8 LEPROTL1 LGALS1 LGALS3 LITAF LMNA LMTK2 LNPEP LONP2 LPAR6 LPCAT1 LPGAT1 LPIN2 LPP LRBA LRIG1 LRPAP1 LRRFIP1 LTN1 LUC7L LUC7L3 LY6E LYAR LYN LYST MACF1 MAGT1 MAN1A2 MAN2A1 MAP3K3 MAP3K4 MAP3K5 MAP3K7 MAP3K8 MAP4K3 MAPK1 MAPK14 MAPK8 MAPRE2 MAST4 MAX MBD2 MBD5 MBNL2 MBP MCL1 MCPH1 MCTP2 MDM4 MDN1 MECP2 MED13L MED29 MEGF9 METRNL MGAT4A MGAT5 MGMT MGST3 MIA2 MIGA1 MINDY2 MINDY3 MLLT6 MOB3A MON2 MORF4L2 MPZL3 MRPL1 MRPS6 MRTFA MSL2 MSMO1 MT-ATP6 MT-ATP8 MT-CO2 MT-ND1 MT-ND2 MT-ND3 MT-ND4 MT-ND4L MT-ND5 MT-ND6 MT2A MTFR1 MTHFD2 MTMR12 MTMR3 MTSS1 MVB12B MXD1 MYADM MYBL1 MYL12B MYL6 MYLIP MYO1D MYO1E MYO1F MYO1G MYO5A MYO6 MYO7A MYO9A MZT2B N4BP2L2 NAB1 NACA NAMPT NAP1L1 NAP1L4 NBDY NCALD NCAM1 NCOA3 NCOA6 NCOR2 NCR1 NCR3 NDFIP2 NDUFA13 NDUFS5 NDUFV2 NELL2 NEU1 NFAT5 NFATC2 NFATC3 NFE2L2 NFIA NFKBIA NFKBID NGLY1 NHS NIBAN1 NIN NKTR NLRC3 NLRP1 NMRAL1 NMT2 NOL4L NOP53 NOP58 NPC1 NPEPPS NPM1 NR3C1 NR3C2 NR4A2 NSF NSUN6 NT5C2 NUP210 NUSAP1 OASL OAZ1 ODC1 OGA OSBPL5 OXR1 P2RY10 P2RY8 PACS1 PAG1 PAN3 PARD6G PARG PARK7 PARP11 PARP15 PATJ PATL2 PBDC1 PBX3 PBX4 PBXIP1 PCCA PCED1B PCID2 PCMTD1 PCNX1 PCSK7 PDCD1 PDE3B PDE4B PDE4D PDE7B PDE8A PDGFD PDK3 PDS5B PDSS2 PDXDC1 PEAK1 PEBP1 PELI1 PFDN5 PFKFB3 PGAM1 PHACTR2 PHF21A PHF3 PHKB PHLDA1 PI4KA PIAS1 PIAS2 PICALM PIK3AP1 PIK3C2A PIK3CD PIK3R1 PIK3R5 PILRB PIP4K2A PITPNC1 PJA2 PKIA PKM PKN1 PKN2 PLAAT4 PLAC8 PLCB1 PLCG2 PLCL1 PLCL2 PLEK PLEKHA1 PLIN2 PLK3 PLP2 PLPP1 PMAIP1 PNISR PNRC1 POLB POLG2 POLR1E POLR2J3 POM121 POU2F1 PPA1 PPARG PPDPF PPIA PPIL2 PPM1A PPM1L PPP1CB PPP1R12B PPP1R13B PPP1R15A PPP2R2B PPP2R3A PPP2R5C PPP2R5E PPP3CA PPP3CB PPP6R2 PPP6R3 PRCP PRDM1 PRDX1 PREX1 PRF1 PRH1 PRKAG2 PRKCB PRKCE PRKCH PRKCQ PRKD3 PRKDC PRKRIP1 PRKX PRMT2 PRP4K PRR5 PRRC2B PRSS23 PSMA7 PSMB3 PSMB8 PSME1 PSME2 PSPC1 PTAR1 PTEN PTGDR PTGES3 PTK2B PTMA PTMS PTPN1 PTPN12 PTPN2 PTPN22 PTPN4 PTPN7 PTPRA PTPRC PTPRE PTTG1 PUM2 PXN PYHIN1 PZP QKI R3HDM2 RAB11A RAB12 RAB29 RAB3GAP1 RAB3GAP2 RAB7A RAB8B RABAC1 RABGEF1 RACK1 RAD51B RADX RALGAPA2 RAN RANBP9 RAP1GAP2 RAP1GDS1 RASA2 RASA3 RASGRP2 RASSF1 RASSF3 RB1 RB1CC1 RBL2 RBM14 RBM26 RBM3 RBM33 RBM6 RBM8A RBPJ RC3H1 RCSD1 RELCH RERE RETREG3 RGCC RGS1 RGS10 RGS16 RGS2 RGS3 RHBDD2 RHBDF2 RHD RHOB RHOH RHOQ RHOT1 RICTOR RIN3 RIPOR2 RMC1 RNASEK RNF111 RNF115 RNF13 RNF19A RNF213 RNF216 RPE RPL10 RPL10A RPL11 RPL12 RPL13 RPL15 RPL17 RPL18 RPL18A RPL19 RPL23 RPL24 RPL26 RPL28 RPL29 RPL4 RPL6 RPL7A RPL8 RPL9 RPLP0 RPLP1 RPS10 RPS11 RPS12 RPS13 RPS14 RPS15 RPS16 RPS18 RPS2 RPS20 RPS24 RPS25 RPS26 RPS27A RPS3 RPS4X RPS4Y1 RPS5 RPS6 RPS7 RPS8 RPS9 RPSA RPTOR RRAS2 RRBP1 RREB1 RSBN1 RSRC2 RSRP1 RSU1 RUFY2 RUNX1 RUNX3 RYK RYR2 S100A10 S100A11 S100A4 S100A6 S1PR5 SAMD3 SAMHD1 SAMSN1 SAP18 SARAF SAT1 SBF2 SCFD1 SCLT1 SEC63 SELL SENP5 SENP7 SERTAD1 SESN1 SETD2 SETD3 SETD5 SETX SFI1 SGK3 SGPP2 SH2B3 SH2D1B SH3BGRL3 SH3BP5 SIDT1 SIPA1L1 SIPA1L3 SIRPG SKAP1 SKIC3 SKIC8 SLA2 SLAMF1 SLAMF7 SLC10A7 SLC15A4 SLC16A3 SLC16A7 SLC20A2 SLC23A2 SLC25A26 SLC25A3 SLC25A36 SLC25A42 SLC25A6 SLC27A2 SLC35F1 SLC38A2 SLC44A2 SLC60A2 SLC7A5 SLC9A9 SLCO3A1 SLFN12L SLFN13 SMAD2 SMAD4 SMAP2 SMC4 SMG1 SMG6 SMURF1 SMYD3 SNAP47 SND1 SNRK SNRPB SNX13 SNX29 SNX9 SOCS1 SOD1 SOD2 SORL1 SP140 SP4 SPATS2L SPCS1 SPCS3 SPDYE2 SPIDR SPON2 SPPL3 SPRY1 SPTAN1 SPTBN1 SPTLC2 SQSTM1 SRGAP3 SRGN SRP14 SRPK2 SRRM2 SRSF5 SRSF7 SSBP2 SSBP3 SSH2 ST3GAL1 ST6GAL1 STAG1 STAG2 STARD3NL STAT1 STAT3 STAT5B STAU2 STIM1 STIP1 STK10 STK17B STK38 STK39 STRN3 STX7 STX8 STXBP5 SUB1 SUGP2 SUMF1 SUN2 SUPV3L1 SUSD1 SYF2 SYNE1 SYNE2 SYTL2 TAGLN2 TANC2 TANK TAOK3 TBC1D1 TBC1D14 TBC1D19 TBC1D22A TBC1D31 TBC1D4 TBC1D5 TBL1X TC2N TCF12 TCF20 TCHP TCP1 TCP11L2 TENM1 TENT2 TENT4B TES TEX14 TFDP2 TG TGFBR1 TGFBR3 TGIF1 THEMIS THEMIS2 THOC1 TIAM1 TIGIT TLE1 TLE4 TLE5 TMC8 TMEM117 TMEM131L TMEM135 TMEM154 TMEM181 TMEM71 TMSB10 TMSB4X TNF TNFAIP3 TNFAIP8 TNFRSF18 TNFRSF9 TNFSF10 TNFSF9 TNIK TNIP3 TNKS TNRC18 TNRC6A TNRC6B TNRC6C TNS3 TOB1 TOP2B TOX TPI1 TPP2 TPST2 TPT1 TRAF3IP3 TRAK1 TRAPPC9 TRAT1 TRERF1 TRIM24 TRIM33 TRMT112 TRPS1 TSC22D3 TSEN54 TSHZ2 TSPO TSPYL2 TTC14 TTC17 TTC21B TTC33 TTC38 TUBA1A TUBA1B TUBA4A TUBB4B TULP4 TUT4 TXK TXN TXNDC16 TXNIP TYROBP UBA52 UBB UBC UBE2F UBE2G1 UBE2H UBE2Q2 UBE2S UBE3C UBR3 UBR4 UGP2 UPF2 URI1 USP24 USP25 USP28 USP3 USP33 USP34 USP36 USP47 USP48 USP53 USP9Y UST UTRN UTS2 UVRAG VAV3 VCAM1 VCL VGLL4 VIM VPS13A VPS13B VPS13C VPS13D VPS26A VPS37B VPS8 VTI1A VWA8 WDPCP WDR20 WDR26 WDR33 WDR37 WDR70 WIPI1 WNK1 WWOX WWP1 XBP1 XCL2 XKR6 XPO6 YAF2 YBX1 YBX3 YES1 YIPF4 YPEL1 YPEL3 YPEL5 YTHDC1 YWHAB YWHAZ ZAP70 ZBED4 ZBTB10 ZBTB16 ZBTB44 ZC3H12D ZC3HAV1 ZCCHC17 ZCRB1 ZDHHC20 ZEB1 ZEB2 ZER1 ZFAND2A ZFAND3 ZFAND6 ZFC3H1 ZFP36 ZFP36L2 ZFP90 ZKSCAN1 ZMYND8 ZNF141 ZNF148 ZNF207 ZNF236 ZNF266 ZNF331 ZNF33A ZNF407 ZNF431 ZNF490 ZNF544 ZNF609 ZNF652 ZNF683 ZNF700 ZNF718 ZNF721 ZNF789 ZNF827 ZNF83 ZNF91 ZNRF1 ZRANB2
Column: jciinsight-10-176596-s246.xlsx-Figure_2B-geneID

Genes (841): ABCA1 ABCC3 ABHD12 ABHD2 ABHD3 ABL2 ABR ACACB ACO1 ACOT7 ACP5 ACSL4 ACTB ACTG1 ACTR2 ACTR3 ACYP2 ADA2 ADAMTS6 ADD3 ADGRE2 ADGRE3 ADGRE5 ADIPOR2 AFF4 AGFG1 AGO2 AGO3 AGPAT4 AGRP AIF1 AKR1C2 AKR1C3 AKT3 ALDH1A2 ALDH3A2 ALG9 AMIGO2 ANG ANKRD12 ANKRD28 ANP32B ANPEP ANXA1 ANXA2 ANXA5 AOC3 APBB1IP APOC1 APOC2 APOE AQP9 AREG ARF3 ARF6 ARGLU1 ARHGAP15 ARHGAP18 ARHGAP25 ARHGAP26 ARHGAP6 ARHGDIA ARHGDIB ARHGEF3 ARID5B ARL4A ARL6IP1 ARL8B ARPC2 ARRDC3 ARRDC4 ASAH1 ASAP1 ATG2A ATG7 ATP13A3 ATP1A1 ATP1B1 ATP2A2 ATP2B1 ATP2C1 ATP5MC3 ATP5MJ ATP6AP2 ATP6V0A1 ATP6V1A ATP6V1B2 ATXN1 B3GNT5 B4GALT5 BASP1 BAZ1A BCAR3 BCL2 BCL2A1 BEX3 BEX4 BHLHE40 BID BLVRB BMP2K BPNT2 BRI3 BSG BST2 BTD BTG2 BZW1 C1QA C1QB C1QC C5AR1 C6orf62 C9orf72 CABLES1 CALCOCO2 CALM2 CAMK1D CAMP CANX CAP1 CAPG CAPZA1 CAPZA2 CARMIL1 CCDC91 CCL18 CCL20 CCL23 CCL3 CCL3L1 CCL4 CCL4L2 CD109 CD14 CD163 CD2 CD276 CD4 CD44 CD47 CD52 CD58 CD5L CD69 CD74 CD81 CD82 CD9 CD99 CDC42 CDC42EP3 CDC42SE2 CDC50A CDK14 CEACAM8 CELF1 CES1 CFD CFL1 CHST11 CKLF CLEC4A CLEC4E CLEC5A CLEC7A CLTC CMTM6 CNIH4 COLEC12 COMMD6 COTL1 COXFA4L3 CPE CR1 CRADD CREBRF CREG1 CRIM1 CRY1 CSF1 CSF2RA CSF2RB CSTA CTSA CTSD CTSL CXCL2 CXCL3 CXCL5 CXCL8 CXCR4 CYB5A CYBA CYBB CYP27A1 CYRIB DAPK1 DBI DBNDD2 DDAH2 DDHD1 DDIT3 DDIT4 DDRGK1 DDX17 DDX21 DDX24 DDX60L DEFB1 DENND4A DENND4C DGLUCY DHRS3 DIAPH1 DLC1 DMXL2 DNAJB1 DNAJC5B DNASE2 DOCK10 DOCK5 DOCK8 DPP7 DPYD DSE DUSP1 DUSP6 EAPP ECH1 ECHDC1 EDEM1 EEF1A1 EEF1B2 EEF1G EEIG2 EGR1 EGR2 EHD1 EIF1 EIF2AK2 EIF2AK3 EIF3L EIF4G2 ELF1 ELOVL7 EMP1 ENPP4 EPAS1 EPB41L3 EPB41L4A EPSTI1 ERI1 ERO1B ETS2 EVI2A EVI2B EVL EZR FABP5 FAH FAM107B FAM120A FAM13A FAM3B FAM89A FBP1 FBXL20 FCER1G FCGR1A FCHSD2 FDFT1 FDX1 FERMT3 FGD4 FGR FHIT FHL1 FKBP1A FLNA FLT1 FLVCR2 FMN1 FN1 FNDC3B FNIP2 FOSB FPR1 FPR3 FTH1 FTL FUOM GABPB1 GADD45B GALNT1 GALNT12 GBE1 GBP1 GCA GCHFR GK GLIPR2 GLRX GNB1 GNG10 GOLGB1 GPCPD1 GPNMB GPX4 GRAMD1B GRK3 GSN GSTO1 H1-10 H1-2 H1-4 H2AC6 H2AJ H2AZ2 H3-3A H3-3B H4C3 HAGH HBEGF HCK HCST HEATR5B HEBP2 HECA HERC5 HEXB HINT1 HIPK1 HIPK3 HK3 HLA-A HLA-B HLA-DMA HLA-DPA1 HLA-DPB1 HLA-DQA1 HLA-DQA2 HLA-DQB1 HLA-DQB2 HLA-DRA HLA-DRB5 HLA-E HNRNPA1 HP HPCAL1 HPGD HSD17B4 HSDL2 HSP90B1 HSPA1A HSPA1B HSPA5 HSPD1 HSPE1 HSPH1 HYCC1 ICAM1 IDS IFI27 IFI44L IFI6 IFIT1 IFIT2 IFIT3 IFITM3 IFRD1 IGBP1 IGF1 IGFBP2 IGSF6 IKZF2 IL18 IL1RAP IL1RN IL6ST IL7R INHBA INSR IPCEF1 IQGAP2 IRF7 ISG15 ITGA5 ITGAV ITSN1 IVNS1ABP JDP2 JMY JUN JUNB JUND KCNAB2 KCNE1 KCTD12 KDM4B KDM5A KDM6B KIF16B KIFC3 KLF2 KLF4 KLF6 KLHL24 KRT10 KYNU LAIR1 LAMB1 LAMP1 LASP1 LCP1 LDHB LDLRAD3 LGALS1 LGALS3 LILRB1 LILRB4 LIMK2 LIMS1 LIPA LMAN1 LMNA LPCAT2 LPL LPP LRMDA LRPAP1 LRRC8C LRRFIP1 LRRFIP2 LST1 LTA4H LY6E LY86 LYAR LYST LYZ MACC1 MACROH2A1 MAFB MAN2B1 MANBA MAP1LC3B MAP2K3 MAPK8 MARCO MAST2 MAT2A MB21D2 MBNL1 MCEMP1 MCL1 MFGE8 MFHAS1 MGAT1 MGST1 MIDN MIF MIS18BP1 MITF MLEC MME MMP19 MMP2 MNDA MOB1A MOB3B MPEG1 MPHOSPH6 MPHOSPH8 MR1 MRC1 MRNIP MRPL18 MRPL34 MSN MT-ATP6 MT-ATP8 MT-CO2 MT-CYB MT-ND1 MT-ND2 MT-ND3 MT-ND4 MT-ND4L MT-ND5 MT1E MT2A MTHFD2 MTMR3 MX1 MX2 MXD1 MYADM MYD88 MYH9 MYL12B MYL6 MYOF NAA20 NABP1 NAMPT NAP1L1 NAPA NCF1 NCKAP1L NDUFA6 NDUFC2 NF1 NFAT5 NFIL3 NFKB1 NIBAN1 NLK NLRP1 NOCT NOL7 NPTN NQO2 NR1D2 NR4A2 NR4A3 NRIP1 NRP1 NUCB1 NUFIP2 NUMB NUPR1 NUS1 OAS1 OASL OGT OLR1 OPN3 ORAI3 OSBPL1A OTUD1 OVCH1 P2RY12 P2RY13 P4HA1 PABPC1 PALLD PAPSS1 PAPSS2 PARP4 PATL2 PCCA PCED1B PCNX1 PDGFC PDK3 PDLIM1 PDLIM5 PELI1 PER1 PFN1 PHACTR1 PHF20 PHLDA1 PHLDA2 PHLDA3 PHTF2 PICALM PIM3 PLAC8 PLAUR PLEK PLIN2 PLK3 PLP2 PLPP3 PNISR PNP PNPLA8 PNRC1 POLR1D POMP POR PPA1 PPARD PPDPF PPIA PPP1CB PPP1R15B PPP3CA PPT1 PRCP PRKAG2 PRKAR1A PRKCE PROS1 PSENEN PSME4 PTPN1 PTPN12 PTPN2 PTPRC PTPRE PTPRJ QKI QSOX1 R3HDM2 RAB10 RAB13 RAB20 RAB8A RABAC1 RAC2 RAP1B RAPGEF1 RAPH1 RASA2 RASAL2 RBM3 RBM47 RBM8A RBMS2 RBP4 RBPJ RCAN1 RELB RETN RFX2 RGCC RGS10 RHOB RIN2 RIPK1 RMDN3 RNASET2 RNF130 RNF144B RNF149 RNF168 RNF213 RNGTT RORA RPL10A RPL12 RPL13 RPL13A RPL15 RPL17 RPL23 RPL24 RPL27 RPL27A RPL3 RPL36AL RPL39 RPL4 RPL7 RPL9 RPLP0 RPS17 RPS19 RPS20 RPS23 RPS24 RPS26 RPS27A RPS3A RPS4Y1 RPS6 RPS6KA3 RPS8 RPS9 RPSA RSPO3 RSRP1 RTN4 RUNX1 S100A13 S100A4 S100A6 S100A9 SAMD4A SAMD9L SAMHD1 SAMSN1 SAP30 SCCPDH SCML1 SCPEP1 SEC61G SEPTIN9 SERPINA1 SERPING1 SGK1 SGK3 SGMS1 SGMS2 SIDT2 SIGLEC1 SIK3 SIPA1L1 SIRPB1 SLC16A10 SLC16A6 SLC19A3 SLC1A3 SLC22A15 SLC25A3 SLC27A4 SLC35E3 SLC35F1 SLC3A2 SLC44A2 SLC45A4 SLC49A4 SLC4A7 SLC71A2 SLC75A1 SLC8A1 SLC9A7 SLCO3A1 SLU7 SMAP2 SMC6 SNTB1 SNX2 SOCS3 SOD2 SP100 SP110 SPARC SPCS3 SPOCD1 SPRED1 SQOR SQSTM1 SRGN SRRM2 SRSF2 SRSF9 SSH2 ST3GAL2 STAC STAT3 STIM1 STING1 STOM STON1 STX10 STX11 STX6 STXBP2 SUB1 SVIL SYF2 TAF1D TANC2 TBC1D1 TBXAS1 TCN2 TCOF1 TENT5A TEX14 TEX2 TFRC TGFBI TGM2 TGOLN2 THBD THBS1 TIMP1 TLN1 TLNRD1 TMA7 TMEM140 TMEM150B TMSB4X TNFAIP2 TNFRSF10B TNFSF10 TNIP3 TNS3 TOM1 TOMM6 TPM3 TPM4 TPT1 TRA2A TRAF3 TREM2 TRHDE TRIB1 TRPS1 TRPV2 TSC22D3 TSEN2 TSLIG1 TUBA1A TUBA1B TUBA1C TUBB TUBB4B TUBB6 TXNIP TYROBP UBA52 UBE2L6 UBL5 UBXN1 UBXN2A UNC93B1 UQCC5 USP3 USP32 USP6NL UST VAT1 VDAC1 VMO1 VSIG4 WARS1 WASF2 WDR49 XAF1 YBX1 YME1L1 YWHAB YWHAZ ZBTB20 ZC3H12A ZCCHC2 ZEB2 ZFAND3 ZFAND5 ZFP36 ZNF10 ZNF141 ZNF267 ZNF331 ZNF589 ZSWIM6
Column: jciinsight-10-176596-s246.xlsx-Figure_4A-geneID

Genes (1298): A2M AASS ABAT ABCA1 ABCA6 ABCA9 ABCC9 ABHD2 ABHD5 ABI3BP ABLIM1 ABLIM3 ACACB ACSS3 ACTA2 ACTB ACTN1 ADAM17 ADAM9 ADAMTS1 ADAMTS15 ADAMTS2 ADAMTS4 ADAMTS9 ADARB1 ADCY9 ADGRD1 ADGRE5 ADGRL3 ADH1B ADHFE1 ADIRF ADM ADRA1A ADRA1B AFAP1L1 AFF4 AHI1 AHNAK AHR AKAP13 AKIRIN1 AKNA AKR1C1 AKT3 ALDH1L1 ALDH2 ALDH6A1 ALDH7A1 ALKAL2 AMOTL1 AMY2B ANGPT1 ANGPTL1 ANGPTL4 ANK2 ANKRD44 ANO1 ANTXR1 ANTXR2 ANXA1 ANXA4 ANXA5 ANXA6 AOC3 AOX1 APCDD1 APOD APOE APOL2 APOL6 ARF1 ARF4 ARHGAP10 ARHGAP15 ARHGAP20 ARHGAP26 ARHGAP28 ARHGAP29 ARHGAP42 ARHGAP5 ARHGAP6 ARHGEF12 ARHGEF26 ARHGEF28 ARID1B ARID5A ARID5B ARIH1 ARL13B ARL17B ARL5B ARL6IP5 ARMC8 ASAP2 ASPH ATF3 ATG10 ATP11A ATP13A3 ATP2B4 ATP5MC2 ATP8A1 AUTS2 B2M B4GALT1 BACH1 BACH2 BASP1 BAZ1A BCAT1 BCAT2 BCKDHB BCL6 BCLAF1 BDH2 BEX3 BEX4 BGN BHLHE40 BICC1 BIRC2 BIRC3 BMP5 BMPR2 BRWD1 BTBD19 BTG1 BTG2 BTG3 BZW1 C11orf96 C1R C1RL C1S C1orf21 C3 C5 CA3 CABLES1 CACHD1 CACNA1D CACNA2D3 CACNB2 CALD1 CALM1 CALM2 CALU CAMK2D CAMK2N1 CAMKMT CAPZA1 CARMIL1 CASP4 CASS4 CATSPERB CAV1 CAVIN1 CBR4 CCBE1 CCDC102B CCDC32 CCDC80 CCDC85B CCL2 CCN1 CCN5 CCND1 CCND3 CCNL1 CCNY CCSER2 CD14 CD302 CD44 CD63 CD82 CDC42SE1 CDH13 CDH23 CDHR3 CDK13 CDK17 CDK19 CDKN1A CDKN1C CEMIP CEP112 CEP95 CERS6 CES1 CFAP210 CFAP69 CFD CFL1 CH25H CHCHD2 CHD1 CHD2 CHD4 CHD9 CHI3L2 CHPT1 CHRDL1 CHST15 CIAO2B CIMAP1B CIRBP CITED2 CLASP2 CLEC11A CLEC2D CLHC1 CLIC4 CLIC6 CLIP4 CLSTN2 CLU CMC2 CMKLR1 CMTM6 CNBP CNST COL14A1 COL15A1 COL1A1 COL24A1 COL27A1 COL3A1 COL4A1 COL4A2 COL5A1 COL5A2 COL5A3 COL6A1 COL6A3 COL6A6 COLEC12 CORO1C CORO6 CPED1 CPM CRADD CREB1 CREB5 CREM CRIP2 CRISPLD2 CRY1 CSGALNACT2 CSNK1A1 CSRNP1 CSRP1 CST3 CTDSPL CTNNAL1 CTSB CTSD CTTNBP2 CWC15 CXCL12 CYB5A CYBRD1 CYCS CYP1B1 CYP3A5 CYP4B1 CYP4X1 CYSTM1 D2HGDH DAAM1 DAB2IP DAD1 DBT DCUN1D1 DCXR DDI2 DDIT4 DDT DDX17 DDX3X DDX5 DEK DENND2A DENND2B DENND4A DENND5A DEPP1 DGCR2 DHRS3 DHX36 DIAPH2 DIP2B DIP2C DLC1 DLGAP1 DNAJA1 DNAJB1 DNAJB4 DNAJC1 DNAJC8 DOCK10 DOCK4 DOCK5 DPP6 DPYSL2 DRAM2 DSE DSEL DUSP1 DUSP6 DYNLL1 DYNLT1 DYRK3 EBF1 EBPL ECE1 ECHDC2 ECHDC3 EDA EDIL3 EDNRA EEF2K EGFL6 EGFR EGLN3 EGR1 EHBP1 EHD2 EID1 EIF1 EIF1AX EIF1B EIF4G2 EIF4G3 EIF5 ELK3 ELL2 ELMO1 ELN ELOVL5 EML4 EMP1 ENAH ENC1 ENPEP ENPP2 ENSA ENY2 EPB41L2 EPHB6 EPHX1 EPS15 EPSTI1 ERBIN ERC1 ERCC1 ERH ESYT2 ETF1 ETFA ETS1 ETS2 ETV1 ETV5 ETV6 EVA1C EVI5 EXOC6B EXT1 EYA4 EZH1 EZR FAM107B FAM120A FAM184A FAM76A FAP FARS2 FAS FBLN1 FBLN2 FBLN5 FBXL4 FBXL5 FBXL7 FBXO11 FBXO32 FBXO42 FCHSD2 FER FGD4 FGF10 FGF14 FGF2 FGF7 FIBIN FILIP1 FILIP1L FKBP5 FLRT2 FMNL2 FMO2 FN1 FNDC3B FNIP1 FOS FOSB FOXN2 FOXN3 FOXO1 FOXP1 FOXP2 FRMD4A FRMD6 FRS2 FRYL FSTL1 FSTL3 FTL FUS G0S2 GAB2 GABARAPL2 GADD45A GADD45B GALNT1 GALNT15 GALNT17 GALNT2 GAREM1 GASK1A GATAD2A GBP1 GBP2 GCC2 GCDH GCH1 GEM GFOD1 GFPT2 GGT5 GHR GLI2 GLIS3 GLUL GMDS GNA14 GNAS GNG2 GNPTAB GOLGB1 GPATCH2 GPBP1 GPC6 GPD2 GPM6B GPNMB GPR176 GPSM2 GPX3 GRIA1 GRK3 GRK5 GSN GTF2B GUCY1A2 GULP1 GYPC H1-2 H2AC20 H3-3A H4C3 H6PD HADHB HAS2 HBEGF HECTD1 HECTD2 HERC2 HES1 HIF1A HIF3A HILPDA HIPK1 HIPK3 HIVEP1 HIVEP2 HIVEP3 HLA-A HLA-B HLA-C HLA-E HMG20A HMGB1 HMGN2 HNMT HNRNPA0 HNRNPU HPSE2 HS2ST1 HS3ST2 HSP90AA1 HSPA1A HSPB1 HSPB8 HSPG2 ICAM1 ID2 ID3 ID4 IER2 IER3 IFI16 IFI6 IFITM2 IFITM3 IFNAR2 IFNGR1 IFNGR2 IFT43 IGF1R IGF2BP2 IGFBP4 IGFBP5 IGFBP6 IGFBP7 IL11RA IL16 IL1R1 IL1RAP IL32 IL4R IL6 IL6R ILK IMMP2L INMT INPP5A INSR INTS6 IPO7 IQCB1 IQCJ-SCHIP1 IQCN IRF1 IRS2 ISCU ITGA2 ITGA8 ITGB5 ITGBL1 ITPKC ITPR1 ITPR2 ITPRID2 JADE1 JAK1 JAK2 JAZF1 JDP2 JUN JUNB JUND KANK1 KANSL1L KANTR KAT6B KAZN KCNK6 KCTD12 KCTD20 KCTD3 KDM3B KDM4B KDM5B KDM5D KDM6B KDR KDSR KHDRBS1 KIAA0040 KIAA0232 KIF13B KIF5B KITLG KLF10 KLF15 KLF2 KLF4 KLHL29 KLHL42 KPNA1 KPNB1 KSR1 L3MBTL4 LAMA2 LAMB1 LAMC1 LARP1 LARS1 LDHA LDLR LEPR LHFPL2 LIFR LIMS1 LITAF LMNA LMOD1 LONRF1 LOX LOXL1 LPIN1 LPIN2 LPP LRIG2 LRIG3 LRMDA LRP10 LRRK2 LRRN3 LSAMP LSS LTBP1 LTBP2 LTBP4 LUC7L2 LUM LXN LY75 MACF1 MAFB MAGI1 MALRD1 MAMDC2 MAML2 MAML3 MAMLD1 MAN1A1 MANEA MAOA MAP1B MAP2 MAP2K3 MAP3K14 MAP3K8 MAP4K3 MAP4K4 MAP4K5 MAP7D3 MAPKAPK2 MAPRE2 MARCKS MAST4 MAVS MBNL1 MCCC1 MCL1 MDK MDM2 MECOM MEF2A MEIS1 MEST MFAP4 MFGE8 MGP MGST1 MGST3 MLH3 MLLT10 MMP19 MMP23B MMUT MOK MORF4L1 MRC2 MRPL41 MRTFA MT-ATP8 MT-CO1 MT-CO2 MT-CO3 MT-ND2 MT-ND3 MT-ND4L MT-ND6 MT1A MT1E MT1M MT1X MT2A MTCL2 MTHFD1 MTHFD1L MTSS1 MTUS1 MUSK MXI1 MXRA5 MYADM MYH10 MYL12B MYL6 MYL9 MYLK MYO1B MYO1D MYO1E MYO9A MYOF NABP1 NAMPT NAV2 NCAM2 NCKAP5 NCOA2 NCOA3 NDEL1 NDRG2 NDUFA1 NDUFV2 NEBL NECTIN3 NEDD9 NEGR1 NEXN NFAT5 NFATC1 NFATC2 NFE2L2 NFIA NFIC NFIL3 NFKB1 NFKB2 NFKBIA NFKBIZ NHSL2 NID1 NKD1 NNMT NNT NOTCH2 NOVA1 NOX4 NPEPPS NPTN NR2F1 NR3C1 NR3C2 NR4A1 NR4A2 NR4A3 NREP NRIP1 NRP1 NRP2 NSD1 NT5C2 NT5DC3 NUAK1 NUCKS1 NUCLEOLIN NUDC NUP58 NUP98 OAT OAZ1 ODF2L OGFRL1 OGN OMD OPHN1 OSBPL8 OSBPL9 OSMR OXCT1 PACSIN2 PAK1 PALM2AKAP2 PALS1 PANX1 PAPLN PAPPA PAPSS2 PARD3 PARD3B PARP14 PARVA PATJ PCCA PCDH15 PCDH7 PCGF5 PCSK5 PCYOX1 PDE3A PDE3B PDE4B PDE4D PDE4DIP PDE5A PDE7A PDGFRA PDGFRB PDLIM1 PDLIM3 PDLIM5 PDP1 PDZD2 PDZRN3 PELI1 PEMT PER1 PER2 PER3 PGM3 PHACTR2 PHLDA1 PHLDB1 PHPT1 PID1 PIEZO2 PIK3R1 PIP5K1A PITPNB PITPNC1 PKD2 PKDCC PKNOX2 PLA2G4A PLA2R1 PLAAT4 PLAC9 PLEKHA2 PLEKHA4 PLEKHA6 PLEKHF1 PLIN2 PLK3 PLPP1 PLSCR1 PLTP PLXNA2 PLXNA4 PMEPA1 PMP22 PNRC1 PNRC2 PODN POLD3 POMP PON3 POSTN PPARA PPARD PPARG PPDPF PPFIBP1 PPIA PPIC PPIL4 PPL PPM1K PPM1L PPP1CB PPP1R10 PPP1R12B PPP1R15A PPP1R15B PPP1R21 PPP1R3C PPP3CA PRDM6 PRDX6 PRELP PRG4 PRICKLE1 PRKAG2 PRKCA PRKD1 PROSER2 PRR16 PRRC2C PSAP PSMA4 PSMD12 PTCH1 PTEN PTGDS PTGER4 PTGIR PTGS2 PTMA PTMS PTPN1 PTPN2 PTPRG PTPRM PTPRQ PTPRS PTTG1IP PXMP2 QSOX1 R3HDM2 RAB11A RAB13 RABGEF1 RALGAPA2 RAN RANBP3L RAP1B RAPGEF2 RAPGEF5 RAPH1 RARRES1 RARRES2 RASAL2 RASGEF1B RASSF8 RBM17 RBM25 RBMS1 RBP1 RCAN1 RCAN2 RCN2 RDH10 REL RELB RFTN1 RFX2 RFX3 RGCC RGN RGS2 RGS3 RHOBTB3 RHOQ RHOT1 RICTOR RIN2 RIPK1 RLF RND3 RNF10 RNF122 RNF13 RNF152 RNF182 ROBO1 ROCK2 ROR1 RORA RPL11 RPL15 RPL9 RPLP0 RPS26 RPS4X RPS4Y1 RPS6KA2 RPS6KA3 RPS6KA5 RPTOR RRAD RRBP1 RSPO2 RSRC2 RUNX1 RUNX1T1 RYR2 S100A10 S100A11 S100A13 S100A16 S100A4 SAA1 SAMD4A SAMHD1 SAP18 SARAF SASH1 SAT1 SBDS SCML1 SCN7A SDCBP SDK1 SDK2 SEC24A SEC24D SEC61B SELENOM SELENOP SEMA3C SEMA4A SEMA5A SERF2 SERINC3 SERINC5 SERPINA3 SERPINB9 SERPINE1 SERPING1 SERPINH1 SERTAD1 SESTD1 SETBP1 SF1 SFPQ SGIP1 SH3BGRL SH3D19 SHLD2 SHMT1 SHROOM3 SIK2 SIK3 SIPA1L2 SKI SKIL SKP1 SLC16A12 SLC16A7 SLC1A5 SLC22A15 SLC24A3 SLC25A33 SLC25A37 SLC2A13 SLC2A3 SLC30A7 SLC35E3 SLC35F1 SLC38A2 SLC39A11 SLC39A13 SLC44A1 SLFN11 SLIT2 SLIT3 SMAD7 SMARCD2 SMIM3 SMIM8 SMPDL3A SNRNP70 SNRPD1 SNX29 SOCS2 SOCS3 SOD2 SOD3 SORBS1 SORL1 SORT1 SOX13 SOX4 SOX5 SOX6 SPARC SPARCL1 SPECC1L SPIDR SPON1 SPON2 SPPL3 SPRED1 SPRY1 SPRY2 SPSB1 SPTAN1 SPTSSA SQSTM1 SREBF1 SRGAP1 SRGN SRP14 SRPX SRPX2 SRSF10 SRSF11 SRSF2 SRSF3 SRSF7 SSBP2 SSBP3 SSH2 SSPN ST3GAL5 STARD13 STARD9 STAT1 STAT2 STAT3 STEAP2 STING1 STK35 STON2 STRN3 STX7 STXBP4 SUB1 SUMO2 SUN2 SUSD6 SVEP1 SYN3 SYNE1 SYNJ2 SYNPO2 SYT17 SYTL4 TACC1 TAF11 TAGLN TAGLN2 TANC2 TAOK1 TBC1D22A TBC1D5 TBCK TBX2 TBX3 TBX4 TBX5 TC2N TCEAL3 TCEAL4 TCEAL9 TCF21 TCF7L2 TCIM TEAD1 TEF TENM1 TENM3 TEX14 TFDP2 TFG TFPI TGFB3 TGFBR2 TGFBR3 THBS1 THSD4 THY1 TIMP1 TIMP3 TJP1 TLE5 TLN2 TMEM108 TMEM132C TMEM176A TMEM176B TMEM192 TMEM200A TMEM263 TMEM43 TMEM67 TMEM98 TMF1 TMOD3 TMSB10 TMSB4X TMT1A TNC TNFAIP2 TNFAIP6 TNFAIP8 TNFRSF10B TNFRSF10D TNFRSF12A TNFRSF1A TNFSF13B TNRC18 TNRC6A TNRC6B TNRC6C TNS1 TNS2 TNS3 TNXB TOR1AIP2 TOX2 TOX4 TP53BP2 TPCN1 TPI1 TPM4 TPR TPRG1 TPST1 TPT1 TRA2A TRABD2B TRAF3 TRAK1 TRHDE TRIB1 TRIR TRPC4 TRPS1 TSC22D1 TSC22D2 TSC22D3 TSEN2 TSHZ2 TSPAN3 TSPAN9 TSPYL2 TTC28 TTC38 TTC39C TUBA1A TUBA1B TUBB TUBB4B TUBB6 TULP2 TWIST2 TXLNA TXNRD1 TYMP UAP1 UBAP1 UBASH3B UBB UBC UBE2E1 UBL3 UBR2 UBXN4 UFM1 UGCG UGP2 UNC5C USP24 USP34 USP45 USP53 USP9Y UST UTRN UTY VCAN VCL VCP VEGFC VEGFD VGLL3 VIM VMP1 VPS13C VPS8 VSIR WASF2 WASF3 WDFY3 WDPCP WDR27 WEE1 WSB1 XPO1 XRCC5 XYLT1 YAP1 YBX3 YTHDC1 YWHAE YWHAG YWHAQ YWHAZ ZBTB16 ZCCHC24 ZEB1 ZFAND3 ZFAND5 ZFHX3 ZFP36 ZFP36L1 ZFP36L2 ZHX2 ZHX3 ZMIZ1 ZMYND8 ZNF22 ZNF24 ZNF280D ZNF438 ZNF503 ZNF521 ZSWIM4 ZSWIM6
Column: jciinsight-10-176596-s246.xlsx-Figure_5D-geneID

Paper: PMC12128974 (part 1 of 5)
